Paper: PMC7037290
Gene lists read by software from the paper's tables and supplementary files (Rummagene). Names were converted to human gene symbols, whatever the organism studied; row order is not kept.

Column: ijerph-17-01035.nxml--Protein_Symbol
Caption: the Cyto-Hubba plugin [69] to identify the most significant hub proteins as shown in **Table 4**  Summary of hub proteins identified by protein-protein interaction analysis encoded by DEGs that are common to type 2 diabetes (T2D) and neurological diseases (NDs)DNM1DNM2MYH14PACSIN2TFRCPDE4DENTPD1PLK4CDC20BCDC14A
Genes (10): CDC14A, CDC20B, DNM1, DNM2, ENTPD1, MYH14, PACSIN2, PDE4D, PLK4, TFRC
